Paper: PMC11872570 (part 2 of 3)
Source: Rummagene, which extracts columns of genes from supplementary tables. Genes are given as human symbols even where the study used another organism, and not in the table's order.

Column: mmc2.xlsx-S03_Peptide_List-Genes
Genes (1693): ARMC9, CD22, LCN2, CSF1R, CD59, AKR1C4, PSMB6, PGLYRP1, HSPG2, SMCR8, RPS3, SLC37A2, PTP4A1, CPN2, PALM, GNB1, NPC2, LANCL1, GPD1L, PKM, CD84, ATP6V1E1, ILK, CD5L, SORD, APOA2, CEMIP2, IGF2R, TNMD, GAL3ST4, HAPLN1, CCT5, AKR1C3, PFKFB4, APOA1, PIP4K2A, ZNRD2, PON1, RPS12, CIB1, ARL3, IGFALS, RAB27A, PLA2G7, PSMC3, VCAN, CTSZ, ARF4, SBSN, PROC, GP1BA, PDLIM1, RECK, PDE6A, RAB37, CNRIP1, TINAGL1, PLBD2, TUBB2A, PRKCB, GREB1, STUM, AKR7A2, RPL27A, CD300LG, ALDH1L1, JCHAIN, PSMD2, PTPRB, STK10, MMRN1, C4BPA, REXO4, GPD1, PGD, RGS19, PRKAR2A, CD53, HABP2, AP3D1, SACK1G, FTH1, CSE1L, STXBP2, PLP2, DNAJC10, PNP, GPX1, SRPX, NUCLEOLIN, TEX15, DKKL1, CBR1, CSRP1, NPEPPS, PODXL, S100A4, TMOD3, CCT3, TIMM10, RPL26, CLTC, PRKAR2B, VASP, H1-10, IGF1R, SVEP1, LAMP2, TMPRSS13, TNS1, CD9, TGM1, STARD10, C1QA, CAPN2, KRT78, RAB2B, ITGA2, RPLP0, SMAP2, UBASH3B, LFNG, C1QB, ATRN, HSPA4, SIT1, OLA1, PCBP2, GAP43, TBCD, FGR, SPTB, S100A9, TMA7, AOX1, VCL, F5, LGALS8, TYK2, RNH1, CDH5, ICAM3, STAT3, F12, CCT2, TUBB4A, STAB1, PSMB5, SNRPB2, VNN2, BASP1, PDZD2, ITIH4, KATNAL2, TPMT, SV2A, PSMC5, RPL19, MAN2B1, PYGL, PDZK1, UPB1, AP1M2, GPX3, ALPK1, B4GAT1, LNPEP, ANKHD1, RPS20, ALPL, FAP, TTC38, SPP1, TIPE2, RPL13, TLN1, C5, CSRP2, ACSS2, DKK3, AZU1, A1BG, NHERF1, XAB2, PSMD8, CFP, HSP90B1, GAPDH, RPL24, DCDC2C, CPLX4, ITGB1, SCAMP2, AGXT, PLXND1, SLC7A5, CORO1A, TF, ATP2C1, ARHGAP1, IGFBP3, DLC1, FMNL1, CREG1, MOB4, MST1, PGM2, MYLK, HMBS, OR52A1, VPS4B, RPS18, UBE2O, HEBP1, VTN, SERINC1, TGFB1I1, LYN, ANGPTL3, ANTXR1, PLXNB3, ITGB7, SRP14, HHIPL1, CASP7, IGFBP4, CLEC3B, ADAM10, CD93, HNRNPH2, ALDOC, PSMD1, MMP16, ST6GALNAC6, CD200, ANXA11, PEAR1, FTCD, ANGPTL2, AMH, NMRAL1, ACTN1, NRAS, TMC6, PURB, CD276, DUS3L, TTC27, PKN1, RPL34, GPC1, ALDH16A1, PSMA3, DCTN4, TGM2, GDPD2, SLC4A1, ADRM1, SFTPB, PKLR, EPRS1, C1S, HNRNPU, SERPINA11, ATP8A2, RGN, CEACAM1, SNX2, ACO1, GNAQ, GSTM3, PANK4, MLEC, PTPRCAP, CFL1, PLCG2, GALT, QPCT, SYTL3, SIRT2, C6, RAB13, RAB39A, IST1, PSMA2, DCXR, PRDX2, SPG11, METTL26, USP14, RETN, PDCD10, SLC14A1, LRRK2, RAN, SPTA1, TIMP3, HPRT1, PGAM1, ADSL, SEMA4C, CISD3, PTPN11, LECT2, XPO7, MGAT1, TES, SCFD1, ALAD, FAM177A1, LPL, ATAT1, PSMA5, CPNE1, ATP6V1B2, SLC6A4, SERPINA1, GH1, LRRC32, RARS1, RAB5C, ALYREF, PECAM1, TFR2, PPP2CA, QSOX2, RPL5, OPTN, NACA, PIK3R6, STK25, PTGES3, RASAL3, ADD1, PALB2, PPP1R12A, HSPA8, TSPAN9, MDH1, SLC38A5, UCHL3, C1R, DNAH8, VASN, PAPSS2, EPB41, PTPN23, AXL, ISYNA1, SRI, GNG5, GPI, CHIA, PDCD6, NARS1, FKBP1A, ASAP2, C4A, NPC1, UGDH, CCDC63, PFAS, HECTD3, RPS3A, RAP1A, CKAP5, PHKG2, MCTS1, VARS1, NCK2, MMRN2, ALDH8A1, MPO, ITIH3, ACLY, PLA2G4A, RAB8B, ANXA1, EEF1B2, ITGAM, ALDH9A1, RAB8A, LBP, STX4, PAFAH1B1, DAG1, SCPEP1, GSR, RPS15A, MAP4, CDH13, SPNS1, GNB4, SERTAD2, YWHAB, UNC13D, HNRNPD, CKM, SND1, RBP4, RPL7, LRG1, CBR3, RNASE4, FH, MVB12B, DOK2, CILP2, GMFG, CORO1B, SAR1A, PMS1, ETAA1, NEURL1B, PTPRJ, DBNL, RAB35, ACAN, MYBPC3, USP5, ART4, THBS1, CD226, EIF4E, CHMP5, FOLR3, CYFIP2, ARPC5, STAT1, GAA, PABPC1, MARCO, ATP6V0A1, AGT, RPS2, SLK, CDH6, JAK1, GC, BZW2, BPGM, APOF, VAMP8, PTPN12, DDX39B, MAPRE2, MATN1, COL14A1, CD63, DLK1, CMTM3, SEPTIN11, VSIR, ACTR10, UBE2N, IL1RAP, ARF5, MGP, ENOSF1, GPX7, HSP90AA1, COL18A1, EIF3I, ALCAM, RPS14, DNASE1L1, GNG11, SEPTIN9, IGFBP1, ALDOA, HPCAL1, CAPN5, CRIP1, PSMD5, F10, ARVCF, GP5, COLEC10, CD99, CYFIP1, FUBP1, ADAMTS5, KRAS, TJP3, CPZ, PELI2, MSRA, NEDD4, COL1A1, COL6A1, PCYOX1L, TNC, SEC23A, PDGFRB, PGM1, H1-2, F2RL3, PEF1, AOC3, FBN2, F11, ANTXR2, CTSC, PTPRS, TUFM, SACK1C, PTGR1, RELT, SNAP23, UBQLN1, TXN, PTGFRN, PM20D1, TCN2, CCT4, PLXNB2, ADAMTSL4, TBX10, TXNDC17, XYLB, ARHGEF12, RASGEF1B, CTSF, TKT, ALDH1A3, C8G, ACHE, AHNAK, WDFY1, PTPRC, TUBB1, ART5, ARL2, OAT, ACTN4, PLEKHG5, ST6GAL1, ABCG2, ARG1, CD37, ANXA2, LTBP4, RHOC, HSPA6, CFB, ADAMTS13, TG, PPP2R5D, DHX29, AP2M1, PTTG1IP, GNAS, IDH1, F13A1, ANXA5, CCN1, EPOR, SQSTM1, RPL35, THBS4, PEPD, P2RX1, CHMP2B, PLA2G2A, PCDHGC3, CCT6A, LTF, CACNA2D1, MASP2, CA3, BZW1, FCN2, COL6A3, KRT14, NT5E, TMT1A, PSMD4, GYG1, MACF1, AP2B1, OLFML3, PFKL, PTN, RPL14, LCP1, S100A8, BRD9, CFL2, DIPK2B, CLIP1, COL12A1, RHOA, DMKN, GLIPR2, GAS6, RPL23A, ARFGAP2, SERPINA6, STRIP1, PPP1CA, RRAS2, SERPINA7, INPP5A, PDLIM5, SULT1C4, RPL27, ITGA1, ARHGAP15, TPP1, DPYS, CAPZA1, RTCB, RPL9, EIF2S3, SERPIND1, FNDC3A, CLTA, ACTR3, BCAM, NIBAN2, CPB2, CD44, SERPINA10, HP, SLC44A1, PSAP, ITGB2, CD34, SNTB1, PFKM, COPS4, RNF25, CD36, ARPC1B, POU3F2, GFPT1, FN3KRP, CHAD, CHMP4B, GRB2, ICAM1, PARK7, APOH, EHD1, NOS3, KRT3, MGLL, ERLEC1, STX11, MPL, BROX, PBLD, CDC50A, ARF6, CCDC124, PYGB, KRT73, TM2D2, PIN4, ABHD14B, KRT10, GAS2, TMPRSS7, ATIC, MAP2, PSMA7, IGFBP5, EMILIN3, OLFM4, CDH1, PCNT, GOLGA7, MSH3, NPTN, ADH1C, CD109, PGAP6, VPS36, SARNP, HSPA5, RAB4A, GABBR1, MINDY1, RAB5A, RHBDF2, MAN1A1, FMOD, ASS1, APOC4, RAP1GAP2, CTRB1, BPIFB1, COL4A1, HADH, ERP44, MFGE8, MINPP1, VPS13C, COL1A2, RAB5B, B2M, LASP1, MYO1C, DCTN1, CHMP1B, NDRG2, SYTL4, RAB7A, TRIP11, CZIB, GRXCR1, LIMS1, CFI, MOV10, RPL10A, DPYSL2, PIK3CB, MOB2, TKFC, NAPA, SERPINB13, EVL, GNB2, KLHDC10, UNC13A, BLVRB, FAT4, SHMT1, COTL1, FGD6, FTL, EEF1A1, MDK, RPL7A, CFH, NME2, MYH9, PMM2, RSU1, VPS28, RPS11, ATP6V1A, PTGDS, PDXP, GALNT2, KHSRP, CTDSP1, TNPO1, CR2, EEF1D, CCL14, CNMD, LUM, CDC42, PRDX4, SCLY, FNDC1, ATP2B4, CD82, IGSF8, CMYA5, SIRT5, SLC24A1, CHMP2A, RAB1A, VAT1, STX7, PDLIM7, RNASEL, POSTN, KIF5B, RPL13A, DARS1, CRP, SYNRG, AHI1, ALOX12, KRT2, ABCB4, SCN2A, TUBA4A, NAP1L1, HPX, FN1, PSMB2, ARL8B, SELL, AGFG2, TSPAN32, APOA4, SBDS, ILDR2, SAA4, SFPQ, STIP1, C3, STK4, CD46, HRG, PSMB1, OAF, PTK7, LRCH2, ITGA4, DNAJA2, STX12, FERMT3, PSMA6, PDE9A, MARCKSL1, PCMT1, PSMB9, MEMO1, PNPO, CDSN, OXSR1, ARPC1A, SLC5A3, PLTP, FLNB, PPP2R1A, FRZB, APOE, VCAM1, GPRC5C, ABCB6, CLIC1, CMTM6, CD151, G6PD, SKAP2, ENPP1, MFAP5, BAX, RHOG, DNAJB1, EIF5, NDRG1, DNAI4, ITGAV, SNX5, PSMD13, ATP2B3, AP2A1, CST3, MYL9, ARHGEF1, EDIL3, S100A12, COMP, SERPINF1, LAT, FGA, PSMB4, RPS4X, BMP1, TFRC, C8A, MAMDC2, RPL23, ACTR2, HMGB1, EIF3C, MS4A1, CD3G, CCL1, SULT1A1, SYPL1, DNM1L, BPI, TTR, AGFG1, ST13, MPST, PCYOX1, FGB, LAMA2, NAP1L4, PDCD6IP, SERBP1, CLU, SLC2A3, ACAP2, RAP1B, APOC3, VNN1, URAD, LGALS9, MT1A, RALB, PTGIR, LITAF, DNAH7, DENND1B, SOD3, C8B, CA2, MYL6, EML6, SLC40A1, VPS25, TMOD2, SRSF3, BGN, CNTN1, RAB2A, AFP, SLC16A3, CDC42BPG, RPL4, HNRNPH1, ANPEP, COLEC11, ADAMTS1, SERPINF2, SRGN, LTB4R2, AP1G1, RAB18, CSN2, DOCK1, RASA3, TSNARE1, AMBP, MAT2A, PICALM, RPS7, GFUS, CELF2, CD48, SLC1A5, ITGA5, ACAT2, ASPN, LOX, WBP2, HGS, KRT1, VPREB1, LCAT, HYOU1, PARVB, DHRS7, RAD23A, C5AR1, ENG, P4HA1, STXBP3, PRPS1, TNNT2, DPP4, RPS24, ADH4, SLC7A1, RPS13, OGN, RAC1, RPL28, ADK, MBL2, PROS1, GLA, FLNA, CALD1, COL3A1, WAS, RAP1GDS1, STX2, THY1, H2BC12, PLEKHA2, CKB, ARHGAP17, CAT, CNTLN, KRT71, FBLN5, MOB3A, GPLD1, SPP2, LGALS3BP, C1QC, ATP1A1, IGFBP2, ZNF706, SULT1E1, LDHB, USP4, CSN1S1, NAPSA, EHD2, ACOT7, ALOX15, FAH, IGFBP7, CYB5R3, ALDOB, ITIH5, CAP1, ATP2B1, PSAT1, ASGR1, BPNT2, RPS25, FCER1G, SLC25A3, EHD4, ICOSLG, MTHFS, TRAF7, FUCA1, VAMP5, NUCB1, VCP, PLSCR3, AHSA1, LAMC1, MAP3K6, LYPLA2, IQGAP1, RAB6A, GIMAP7, FER1L6, VPS13B, PTPN6, SYK, CELSR3, ATP5F1B, SLC2A1, C1QTNF3, HAT1, CDK1, ITIH1, MRTFB, EIF3A, LDHA, KPNB1, ATG3, KRT18, OIT3, RNPEP, CNN2, TGFBR3, RRM1, PLVAP, HMGCS1, DIRAS2, PROCR, PPP1CB, SUSD1, MYH10, CLIC4, AACS, SLC44A2, PKHD1L1, SFTPA1, PPBP, GNAI2, LIPC, APEH, HMCN2, MASP1, RPS10, SMIM5, PLA1A, PLD1, AHSG, PLG, NANS, CP, SYT2, FLOT1, RPL37A, KCTD12, CHMP6, F9, CFD, ADGRE5, KLKB1, EIF3F, RAB11B, LMAN1, SCAMP1, CD47, MRC2, SMPD3, PSMA4, TBC1D17, VPS4A, ANXA8, GMDS, TFPI, FRAT2, MTPAP, SMOC1, RAP2B, RPL31, KNG1, EPB41L2, C7, GMPR, ARHGAP45, RPS8, TRAPPC4, TONSL, MAGED2, ADAM17, ATP6V1H, SH3GLB1, ITIH2, RPL30, SLCO3A1, PPP3CA, ROCK1, H2AC21, ENAH, GDI1, PLEKHO2, ITGAX, APOM, SEC24D, LRP1, TXLNB, CAPZB, GNAI3, H2BC15, VPS37C, RACK1, PRDX1, SNF8, UBQLN2, TPI1, DRG1, YWHAG, DAPK2, HEG1, NPL, GLG1, RPS19, AMOTL2, VIM, CLIP2, RPL36, ESYT1, PRNP, F7, AKR1B1, CLDN5, ENO1, CD55, PROZ, PDE5A, RGS10, SNRPD2, MAT1A, PFKP, SMPD1, FAM171A1, SARS1, B4GALT1, CUL4A, FCRL1, DPT, JAK3, FYB1, KIDINS220, RASGRP2, GLO1, NASP, RAB1B, MYCT1, RPS9, APOD, VPS35, TTF1, CTSW, AARS1, ORM1, JAM3, FSTL1, F11R, SERPINB12, THRAP3, TBC1D22A, NOTCH3, RPS5, PSMC2, APMAP, CRYAB, HMGB2, RPL35A, ARFGAP3, ANXA4, ASAH1, SNTB2, UROD, KRT5, PLIN3, KRT80, CARM1, RPS15, GNA13, ADH5, COMMD2, PPP6C, SMURF1, LAMP1, SERPINA5, ANXA6, SCRG1, CAPNS1, DHH, HNRNPK, ANO6, ATP1B3, RPL6, ATP2A3, PKP1, ABCA13, SHBG, CAND1, SYNGR2, RHBDF1, CLEC1B, DIPK2A, FSCN1, CHGA, M6PR, C9, TIMD4, F13B, CNP, PAICS, GBA1, TNPO3, STRAP, LGALS1, UMPS, COL10A1, RPL18A, ITGB3, UBA1, LRRC57, NIBAN1, PLIN4, SAR1B, EIF2S1, CD14, ACSL4, PRKAR1A, MTHFD1, TAOK3, HDGFL1, FLOT2, PEBP1, RXRG, SHFL, HSPB1, KAT6A, KRT17, STXBP5, CPN1, APRT, APLP2, CLINT1, EPS15L1, DYNC1H1, TEX47, VPS45, CD81, GGH, LIPG, STOM, PRELP, WARS1, SOST, EPHX2, RELN, ITGAL, TSG101, FHOD1, ITGB5, YOD1, KYAT3, USH1G, GSTP1, ARPC2, CMTM4, RAB21, RPSA, EZR, KIRREL1, FAM3C, ZDHHC20, ELANE, MEP1A, RAB32, GMPPB, RPL18, FBLN7, QSOX1, TIE1, AGRN, ITGA6, CTSB, CNBP, SOD1, MCAM, JMJD8, COL6A2, CAPN1, ADGRE3, S100A11, EIF1AX, DHFR, COL16A1, LDHAL6B, SPARCL1, ARSG, AHCY, AEBP1, RFTN1, LTA4H, GGTA1, ATP5F1A, AP1S2, MYO1G, PAFAH1B3, GCLM, PHGDH, RPS16, NOTCH1, GSTA2, PIGR, EPB42, RPS23, YWHAZ, RPS26, MYBL2, PEG10, PPP1CC, DSP, PFN1, MT1E, PRXL2B, CPNE3, NQO2, ASNS, CSK, P4HA2, IGFBP6, KANK1, FASN, HINT1, UBE2M, SYNCRIP, NCSTN, CSNK2A1, RPL15, STEAP3, TALDO1, ANXA7, PGRMC1, ALDH7A1, PCOLCE, TNRC18, GNG12, RAP2C, PRDX6, IFNGR1, LIMK2, LAMC3, KRT6A, TNXB, TRIM3, DAAM1, IHH, DCN, VWF, TSPAN14, RBP3, TFG, HTRA1, DNAJB2, COL11A1, DNM2, NAPRT, LAP3, GPX4, OTULIN, EEF2, CD3E, SIN3A, CRIP2, TPM4, AP1B1, SPEG, GSN, RUVBL2, P4HB, GP9, MAP2K6, BHLHE40, CLEC11A, GANAB, JUP, AQP1, EFR3A, FBP1, CD58, OLFML2A, GP1BB, SERPING1, CPNE2, RPL36A, CARHSP1, UBXN4, SAA1, SULT1B1, KALRN, GNPTG, TAGLN2, PRKACB, SEPTIN2, LMAN2, PCBP1, METTL27, ADRA2A, CTSD, GMPR2, RPL11, KRT75, RPL8, F8, MTARC2, PEDS1, EIF4A1, RPL22, LDLR, SPN, ALDH1A1, PLAA, FBN1, AKR1D1, PTX3, GSTA1, NSF, HGFAC, PAFAH2, WDR1, ATP1B1, BBOX1, GBE1, ZYX, BABAM1, ERBIN, EIF3E, TGFB1, MAN2A1, ATP1A4, YWHAE, FAM171A2, ASL, CAVIN2, ANGPTL6, INSR, RCN1, SLC34A1, ANKS1A, CD40, TRIM25, COPA, KYNU, TUBA1C, CNDP2, OMD, GNA14, PTPRG, RUVBL1, NAPG, PRG4, RBM12B, TPM3, ARID1A, MAN1B1, SPON1, RBP1, OR10R2, RALA, SH3GL3, ATP6AP2, FCGR2A, SEPTIN7, ATXN2, FLII, DPYSL3, FGL1, OSTF1, SDCBP, ECM2, ARPC4, RAB10, ANGPTL4, SLC29A1, NOTCH2, CRLF3, TCP1, SP110, DIP2B, GARS1, EIF5A, RAB3D, ZDHHC2, PGK1, P2RY1, FGG, GNAZ, ZFPL1, YBX1, SELENOP, CFHR5, CLTB, VTA1, DYNC1I2, ENDOD1, A2M, SERPINB6, ESD, PHOSPHO1, ADIPOQ, ABCC1, LGALS2, CACNA1B, APOC2, FMO3, SLFN14, RAB14, PPIA, GDI2, ITGA2B, JPH4, SERPINC1, DSCAM, AFM, GRK6, NID1, RPS6, ACTR1A, GNPNAT1, GLRA3, CPPED1, APOB, PFN2, PLAUR, NAT1, PCNA, PHPT1, LRRC8A, ENPP6, FYN, PABPN1, CSNK2B, EML2, DSG1, GSTT2, LGALSL, TUBB, FHL1, ACE2, ACE, SCAMP4, CORO1C, YWHAH, TNFRSF6B, PSMD14, RAC2, HSP90AB1, RUNDC3A, EFEMP1, MYH11, LAMB1, EIF6, SGTA, CCN2, BUD31, ARHGDIA, OLFML1, AMY2B, CST6, FBLN1, PSD2, CCT8, SERPINB1, FETUB, SIRT6, STBD1, MARCKS, UROC1, RPL12, MSN, MPIG6B, ADAM15, DDAH2, CCL19, MYADM, CPD, WWP1, LCK, BHMT, DSTN, SEC31A, CHMP1A, CRY1, EIF2S2, TARS1, CD300LF, EHD3, PSMA1, SLC3A2, SCAMP3, APOA5, AKR1A1, TUBB4B, SERINC5, MEGF10, ARHGDIB, PA2G4, GMPPA, PDGFD, B3GNT4, BANF1, DDX3X, MYOC, FARSA, GPM6A, ALB, CYBRD1, HSPA2, FAM114A1, SELENBP1, ECM1, CD5, HPN, TGFBI, GALK1, BAG6, NDFIP2, MYO18B, HBB, PLIN1, TSPAN7, EEF1G, ANXA13, MICAL1, IGF2, UTRN, PLXDC2, RAB27B, PPARD, HMCN1, SEC13, RAB9A, ADGRL4, COL2A1, ACP1, PKDCC, CCDC47, IL2RB, SYT4, CCT7, MFAP4, LY6G6F, FABP1, GNA11, YWHAQ, DERA, PTPRA, CCL26, RANBP1, IDUA, PI16, ANXA3, SELP, BSG, HYAL2, UBA5, CCL16, PLEK, NCAM1, SERPINH1, GSS, CORO7, F2

Column: mmc3.xlsx-S04_ListOfSignificant-516_IDs_Down_in_0_EDS_-_up_in_10_EDS; mmc5.xlsx-S02_List_of_Sign_Proteins-516_IDs_Down_in_0_EDS_-_up_in_10_EDS
Genes (513): UBE2I, HELLS, RPL23, USP33, PRKAR1A, SLC35F6, NIFK, HLA-C, IPO4, EIF3A, PSMD2, EED, VARS1, BAZ1B, SNX3, PLOD1, COX7C, OSTF1, ATPAF1, NOC2L, TFAP2D, MRPS9, CLPTM1L, MRPL40, MYL6, SNX1, RRP9, PDCD2L, LAS1L, TMEM177, PRADC1, RPL34, ENO2, DBN1, BRWD1, DBNL, SLK, GNL3, LIG1, TCAF1, AKAP11, TCF25, RBM47, ASF1B, MTA2, AARS2, QARS1, GRSF1, SPOUT1, SNRPA1, WDR43, NCAPH2, THUMPD3, RAP1B, ZNF384, DDX5, NELFE, HSPB8, FBXL19, UBA2, YME1L1, HSPH1, GRPEL1, MACROH2A2, NDUFS8, PSPC1, ATG2A, WNK1, AACS, NOTCH3, RPL5, IRF2BP2, UTP15, KNOP1, ANAPC7, SDC1, RPS15, RRP15, PPAN, SQSTM1, FUCA2, NMD3, BYSL, NUDT9, GFRA1, ACLY, LRPPRC, ZDHHC20, GTPBP4, EIF4G1, EIF4B, PUM3, TXLNA, KIF4A, USP32, P4HA2, PIGO, MUC5AC, TXNDC12, GPX4, AMFR, EMC6, CEBPB, LCMT1, HECTD1, TSPYL1, SELENOT, RPL7L1, DNLZ, MKI67, GPC4, TYMS, MND1, C8orf82, UBE2R2, SLC29A1, AK3, TXNRD1, DDX24, SLC12A2, RAMAC, MAPKAPK5, PPP1CA, PBK, CTPS1, MAL2, SLC6A14, EMC9, ELF1, JARID2, G3BP2, NOMO1, DCAF13, COLGALT1, FANCI, NAA50, EIF6, FXR1, LYAR, LSG1, RACGAP1, RPF2, NUFIP2, RBM28, MBD2, DNMT3A, BNIP1, PNPT1, NUP50, LRRC58, RANBP10, TARBP2, FBL, POLR2E, NSMCE2, RB1, CHD8, NDUFAF3, FAM162A, ACTR6, HMGA1, MCM5, CLPX, RPL31, REXO4, SLC7A5, DUT, SELENOH, PPP4R2, NDUFB1, G6PD, PNO1, CACYBP, TFAP2A, PRKRIP1, UHRF1, EEF1G, AAAS, MRPS23, NCAPH, UQCC4, SIPA1L1, LYRM7, STOM, PIN1, SMG8, BLOC1S2, PLK1, RCC1L, TUBG1, DHX30, HEATR1, SRPRB, TOP1, TEX2, MTMR3, POLD1, MRRF, DPM3, NENF, ANAPC2, CHMP7, TMEM214, WDR36, SLC5A6, CCNH, CLTA, MYO1B, CGREF1, CLPTM1, ATP5MJ, UTP18, SLC25A32, H1-3, MVD, CEBPZ, UTP23, MRPS7, RHOF, PITHD1, EEF2, THOC7, WDR74, MSH2, C1QBP, DDX18, CDKAL1, MOGS, PRC1, SEMA3B, POP1, SEC61A1, ESF1, B3GALNT1, DDX21, SMPD4, LSM14A, RPS27, DDX50, MRPL45, HDAC1, HYOU1, CHAF1A, DDX54, OLA1, PCNA, GINS3, ZNHIT3, ELAC2, ASNS, PEX19, ASDURF, NAA35, SLC4A1AP, GPRC5A, MCM6, CCND3, PRCC, CCS, PABPC1, PAK4, GRPEL2, USP14, SLBP, ISYNA1, SMC4, EBNA1BP2, GNL3L, NIP7, GLA, MRPL38, SND1, MAT2A, PYCR1, FBXO28, POLD4, KIF2C, DNAJC2, HDLBP, BAZ1A, FLNA, DOHH, RPL23A, APP, RRM1, HMGCR, ELOVL2, SLC25A16, OAS1, NAA15, CLK3, DHPS, EEF1AKMT4, MCM2, SF3B2, TOMM70, RRP1, AGMAT, KIFC1, CKS1B, TSR1, ELOVL5, SAR1A, DHCR7, UTP20, RPL6, CCDC86, RAE1, PNKD, SCYL1, RPS4X, AIP, PLRG1, DLGAP5, MYH9, PIP4K2C, DDX1, BMS1, PRDM2, CALU, RRS1, FANCD2, IMPDH2, PRCP, RPL13, NDUFV3, NUP93, TSSC4, ANLN, SLC25A5, KLC2, METTL5, TRMT10C, UQCC1, CENPN, SLC25A33, DDX27, NUSAP1, TSLIG1, NAAA, EIF3D, NOP58, CDKN1A, EPCAM, TRIM11, DNAJC10, CDK4, MRPS22, RRM2, PRORP, BRIP1, YBX2, MRPS2, WDR12, GPATCH4, CD2AP, CCT4, ATE1, RPL21, HNRNPF, DNASE2, CCNB1, KRT80, TK1, TMEM161A, BCCIP, SCAF11, ITCH, SEC23B, IKBKG, TPX2, UNG, REEP3, CLUH, PUM1, NUBP2, KIF22, TJP3, NUP188, DHFR, AUP1, CEP131, FASN, MTHFD1L, EPHA2, SPINT1, UTP25, NPM3, SPC25, GPHN, GINS4, RPS2, PXDN, GABARAPL2, KDELR3, CIAPIN1, RMI2, SMNDC1, SLC27A4, RABGAP1, CSDE1, DAG1, DNMT1, PES1, IDE, ATP11B, SPATS2L, ERF, ARPC1B, PDCD11, MCM4, CDC37, DLST, PLOD3, PIK3C2A, KPNA2, DDX56, ARHGEF5, SURF4, USP11, PCNT, NOL6, NOPCHAP1, THBS1, AGRN, BABAM1, YJU2, MAP7D1, USP10, ARFIP1, SERPINH1, ISG15, MGST1, WASHC2A, RPL36, EIF2A, IRF3, ARHGEF16, FKBP8, UBE2T, PA2G4, EMG1, WDR46, EIF2B2, SORD, IMP3, SCAMP4, MRPS26, CCT3, PNMA1, PYCR2, DICER1, UBFD1, ABCF2, CCNDBP1, P4HTM, TMEM223, NT5DC2, MCM3, UTP4, NSA2, KRR1, CDCA2, GFM1, LACTB, RPL4, TCERG1, SMARCE1, SNRNP70, RABEPK, HK2, STK26, CYP51A1, BOP1, SPAG1, FTSJ3, EIF3J, GAK, LRRC74B, UCK2, TFRC, TGM2, PINX1, OXA1L, RBBP7, TRAPPC1, ITGB1, PSMG4, NSUN5, TRAP1, PGAM1, LARP1, C2CD4C, TOP2A, SUGP2, NCAPG2, DNAJA1, CADPS2, HDAC2, IVNS1ABP, PLCG1, ABCA3, EDF1, NAT10, TUBA1C, IRGQ, SSR4, NOP2, CDCA5, KIF2A, BRAT1, PQBP1, LARP4

Column: mmc3.xlsx-S04_ListOfSignificant-335_IDs_Up_in_0_EDS_-_Down_in_10_EDS; mmc5.xlsx-S02_List_of_Sign_Proteins-335_IDs_Up_in_0_EDS_-_Down_in_10_EDS
Genes (334): FAR1, PREP, STAT1, NSMCE3, INPP4B, ATP6V1B1, SEPTIN10, ICAM1, CNDP2, ATP8B1, PARVA, AK1, VPS39, PBXIP1, PLEC, HTATIP2, LANCL1, MB, PHYKPL, USP5, ATF6B, AKT1, SIL1, HAGH, LRBA, VAV2, KRT8, TGOLN2, STAT2, IAH1, DNAJC13, ACYP1, KLC4, MAPK3, LGALS1, ODR4, KLHL36, PSME1, TKT, ARHGAP12, SSB, FCSK, DHRS7, UFL1, NQO1, COA7, TIMCC, ALDH9A1, TLN1, GOLGA2, MAN2C1, DEPTOR, PANK4, APPL1, PTPRK, PDE8A, ANXA9, KRT19, ISOC1, C11orf68, NR2C2AP, LUC7L, NPEPPS, MAGI1, CD55, HEBP1, SERPINB6, AKR7A2, HNRNPR, SNX9, GSTT1, FBXL8, PBX1, PRMT6, MVP, ENOSF1, ARFGAP3, ECH1, PPL, KDELR1, ARFGEF1, MOV10, HSD17B8, DSP, FAM174B, DGKA, GABRA6, TXNIP, ALDOC, KRT18, DPYSL2, SELENBP1, TRPM4, RPS27L, XPO1, STXBP3, PRDX1, LRCH3, HNRNPC, METTL16, GMPR2, HNRNPUL1, PRPS1, PTPN6, PRDX5, RTN2, CRABP2, SH3GLB2, MTMR12, MSI2, PDE4DIP, JTB, MAP2K6, HDDC2, IDI1, DCAF11, SNF8, ABR, CYP1B1, CMAS, ANKFY1, ATP11C, EEA1, GSTM3, GNPNAT1, FLOT1, API5, PDCD6, GBE1, VPS33B, WDR13, RNPEP, LZTFL1, HEATR6, CUL3, LEPROT, DIS3, TTC19, KIF21A, BLVRB, ARL3, FLNB, TXN, RAB5B, GDAP2, MYH14, TMT1A, LLGL2, PIGW, NANP, USP38, ADH5, ADK, MROH1, YWHAE, ANXA1, SMAD3, CAPS, BLVRA, MDH1, CAPG, TSC1, IDH1, ACOT4, CAB39L, DCTN1, CLU, CNPY2, ANXA3, SLFN5, PAXX, CASP6, EPHB3, STARD3NL, KTN1, NADK2, ACSS1, AP1M2, EXOC4, TUBGCP3, PRPSAP1, MYO5B, UBA6, RIMOC1, YTHDC2, OPLAH, GGA2, LIMA1, PHGDH, ST6GALNAC2, HOMER1, CLIC4, RBCK1, HMGB2, WASHC5, DDAH2, CUL4B, PGK1, FHL1, SEPTIN5, PPP1CB, SKIC8, PIK3R1, ANAPC11, PDCD6IP, SH3BGRL, FKBP1A, MAGED2, SHMT1, GNPDA1, LSS, CTPS2, FXYD3, SMC3, CAPN9, ALDH16A1, GPD1L, COG6, SFXN2, PDS5B, FBP1, ANXA2, ACAD9, TKFC, ANXA5, AHNAK, OS9, TCAF2, CRYZ, GSN, NBEAL2, FAM120A, SPG7, CDK5RAP3, CAPZA1, TACC1, BPNT1, ANXA11, CAPN1, UBE4B, MBNL3, NT5C2, SART3, ANXA6, PFKL, CNOT1, CERT1, ATP2C1, TMEM35B, DIAPH2, ASL, EEF2K, RNF213, NDUFS2, PLEKHA6, CALCOCO1, UACA, GGPS1, COPA, AKR1C2, C2CD5, COMMD9, PTGR1, UGP2, SHTN1, LRRC57, ELAPOR1, PKM, HIP1R, NUMA1, CPNE3, ANXA4, DDAH1, KYNU, RABEP1, RFWD3, ASS1, UBXN6, SLC19A2, CAT, CMBL, GLUL, ENO3, MAP1S, STK38, GOLGB1, SIRT6, AP1G2, RCC2, LCP1, AKAP9, SYNE2, RIGI, BCAM, SET, CMC4, TRIOBP, AKR1C3, SEC22B, MROH2B, EEFSEC, CDK5, ARMC9, LDHA, DST, AKR1A1, TRIM25, SARS1, RBM3, DLG1, CTNNA1, ATP6V1C1, CRIP2, KIFAP3, HS1BP3, MECR, CA2, PCCA, SYBU, STARD10, OARD1, CAPN5, PGM3, DPP7, STK4, TES, PRPF39, ARRB1, CIRBP, MOCS3, MYO6, CDC42, RAB22A, ANXA7

Column: mmc4.xlsx-S02_Heatmap-T_Genes; mmc4.xlsx-S02_Heatmap-T_Genes_1
Genes (327): PUF60, CIRBP, HNMT, RACK1, PLK1, CD55, LOXL1, GFRA1, SNRPE, APOA4, SLIRP, ITGAV, THSD4, RAB5C, CHMP2B, CLDN3, PSMD11, CTSB, RUVBL1, KIF2A, CTNND1, CLPP, CPE, RALA, DCTN2, DRG1, GLA, CLDN9, ZNF706, LRRC59, CYFIP2, SYT1, YBX1, CHMP5, ZDHHC20, CCDC174, ADAM15, COPZ1, RBM14, ENTPD2, CRIP1, EIF2S1, MIF, SMPDL3B, SEMA3F, IGSF1, COPB1, STX4, CASP14, PFN2, IWS1, MCEMP1, PPP1R13L, SEC16A, SLC44A1, CRABP1, SMC4, TBX2, FIBCD1, CTNNA1, ENDOD1, RPS27, SRSF5, TPBG, DKK1, PLXNA1, ATP2B1, PLSCR3, METRNL, GNAI3, SVIP, ARPC2, SERPINA12, ADISSP, SAFB2, UCK2, SRGAP2, FASN, UBL3, PREP, MUC1, GOLGA7B, DYNC2H1, ADAM10, RPL23A, EEF2, APOA2, WDR1, IGSF8, PROM2, PRKAR1A, PHACTR4, RPLP0, BASP1, SEC13, TKFC, EIF3C, PPP1CB, ATP1A1, GSTO1, HNRNPU, A2M, PAF1, RAB14, TRMT112, STX3, CLTB, RAB5B, SCARB1, FAM234A, RALB, ITGA3, GPRC5C, SLC39A10, LAMP1, FLNB, ADAMTS19, CLTC, C5, CHMP4A, MGP, ATP1B3, F11R, XPO7, CHMP1A, TUBB4B, PUS7, GNAQ, CD151, DLG1, ZC3H15, NPNT, LAMA5, HNRNPDL, SEC61B, SEC24C, TSLIG3B, MAT2B, CFI, CCDC124, GPRC5A, CHP1, GNAI2, SLC7A5, LARP4, GOLGA7, HNRNPH2, GGCT, MAP4, ATP1B1, LSR, GLRX, PPP4C, NSF, ITGA2, HNRNPD, SCRIB, RAB5A, RABL6, RAB35, GLB1, SNRPD2, XRCC1, SRM, PKP3, EIF2S2, IGFBP5, VCP, PTK7, ISOC1, TGM1, RPL22, H4C1, MRPS23, CEP55, SEPTIN11, PLP2, STXBP3, CHMP6, CORO1B, MYO1D, RAB10, CDC50B, IGSF3, APPL2, CTNNB1, UGDH, STOM, LIMA1, GDF15, APOE, FLNA, CNDP2, MFGE8, VPS28, CD9, PCBP1, BCL7C, PABPC1, HCFC1, SLC7A1, SH2B1, SMIM5, ARF6, SLC3A2, PREX1, CSK, MLPH, LYPD3, DTYMK, PRPF19, LTBP1, LIN7C, AP1M1, C8B, FGG, CLDND1, BSG, HNRNPAB, TMOD2, PDAP1, VANGL1, FGFBP3, SLC1A5, EPS8, FGA, CAPZA1, SPATA7, TGFBI, NCAM2, EPCAM, MATN2, SLC44A2, SPRN, ILK, EEF1B2, APOC3, ITGB1, GPX4, DLST, HSPG2, SULF2, SLC7A2, CILP2, SNAP23, GNAS, ACO1, AP2B1, PXDN, UBE2Z, RAB8A, COPS3, PPP1R10, MYO1C, CPN2, SFN, SRP19, ATP8B1, RPS6, TMEM26, SEMA4C, RUVBL2, PABPN1, CRISPLD2, SRSF4, RACGAP1, IST1, TACSTD2, SND1, DIP2B, TPP2, ARRDC1, FKBP4, NELFE, SARNP, SLC1A4, CD59, MGAT1, AMPD2, FBL, TMC6, CD58, RPL10A, CXCL12, COPB2, CSNK1A1, AHNAK, PRRC2C, TMEM63B, CRIP2, H1-0, RPA1, ITGA6, NT5E, LYAR, RPS14, MAL2, PCNA, CHMP3, ARPC4, SLC38A1, NRAS, ITGB4, CREBBP, SNX1, TFPI, UBA1, WWP1, FBP1, CHMP4B, UBAP2L, FLOT2, NUSAP1, FZD6, CD47, NCSTN, MYOF, GNS, PTGFRN, DHCR7, SLC12A2, LRRC47, IDE, ANO6, DNPEP, EIF2B3, CHMP4C
